Paper: PMC4580625 (part 19 of 22)
Source: Rummagene, which extracts columns of genes from supplementary tables. Genes are given as human symbols even where the study used another organism, and not in the table's order.

Column: pone.0138726.s006.xlsx-random_modules-rand_309
Genes (60): STXBP2 PPP1R10 RLN2 RELL1 NCAPG2 MRPL35 PSME4 CLEC4D BMPR2 HNRNPAB LCN9 TFAP2D PTH PHYHD1 KCNMB1 HMGCR SSB PRAMEF22 INSRR UPF3A VEGFA PRRX1 DEPDC1 NHLRC3 SLC10A6 MPC1 ASH1L MOB1A KIR2DS4 GOLGA6B HAMP YIPF4 THAP1 B3GNT4 GUF1 MMP12 ALDH5A1 SLITRK4 RPL29 IFFO1 KIR3DL3 CMKLR2 SPRYD3 AMMECR1L SLC39A12 SPANXN1 RBM25 DDX28 LCNL1 CDA WHR1 DNASE2 CYRIA FANCL PRAMEF4 CSGALNACT1 OR4C15 GFRA3 ASPHD1 TBXAS1

Column: pone.0138726.s006.xlsx-random_modules-rand_310
Genes (68): GJA9 EHMT2 CELA3B MDH1 HSPB9 ZNF33A UGT1A5 LHFPL7 FLAD1 H2AJ SOCS6 NBPF1 RAB6B PIK3CB ZRANB2 B3GNT4 SMARCA1 SHCBP1L DDX50 FATE1 FOXO4 PLXDC2 DCTPP1 TDRD6 MAGEA3 TRIM15 MDM4 OSM CRIP2 UBE2I KHDRBS1 AARS1 LILRB2 CEP41 TSLIG3B TPH1 CASC3 MRTFB CEP192 ATG2B KEAP1 XRRA1 ZFP3 OR10G4 EFCAB3 OR8J2 PRAC1 OR2H1 CDK14 CCND1 ELOC CDC42EP2 FRAT1 SEC14L1 DAPK3 MMP27 SALL2 CDSN OR5M9 TMEFF1 SH3BP5 KYAT3 ERBB2 ELAVL2 C6orf89 PIGW GTPBP1 TAS2R41

Column: pone.0138726.s006.xlsx-random_modules-rand_311
Genes (69): TANC2 CNTN4 INTS6 CPNE4 CMYA5 ACTA2 FZD9 SETDB2 FIP1L1 COA1 CASP9 CADM2 GPRASP2 RGL2 TRPM2 PDZRN3 SMAP2 OSBPL11 STRN3 DSTYK CATSPER2 NPAP1 BTAF1 EPGN IL2 ZSWIM9 GNL1 ZNF683 TMEM232 FLVCR2 OTOR TAAR9 CSH1 DHX15 RAPSN PLSCR1 ADISSP PTGDR2 WDR46 HTR1E BPIFB2 DOLPP1 ERP44 NAGS ITPRIP NPFFR1 NSFL1C ZNF782 CPVL NDUFA13 STK4 PDYN PPP1R11 C8B PYY ZFX CUEDC1 SLC6A9 AKIRIN2 NFKBIL1 ALPP TBC1D4 OR2T8 YIPF7 MC5R RABGAP1 TXNL1 BCHE SLC67A2

Column: pone.0138726.s006.xlsx-random_modules-rand_312
Genes (61): S100A13 TSPAN32 TONSL MYMK LILRB5 GTF2A1L FBN1 ITPRIPL2 THAP5 CSAG3 STKLD1 EIF5 CNNM4 SMAD5 PPP1R42 KCNJ6 TRHR ZNF726 CAMK1D GSTK1 STYK1 ATP2B3 PROKR1 CTRB2 GABRR1 PDSS2 DHX58 AKAP5 OR1L3 ACO2 SELPLG BCOR LTC4S PSPC1 CEND1 EMP2 TUBB ARID4A STXBP5 IL6ST TGIF2LX ANXA3 TMEM270 ANXA8L1 PIANP PARD6B MIIP TARM1 SLX4 BCAS2 OR51L1 ATF7IP FEZ1 DAW1 UBQLN1 HLA-DPB1 TBX1 MRPS24 TANGO2 CIITA C22orf23

Column: pone.0138726.s006.xlsx-random_modules-rand_313
Genes (60): SPAM1 GPSM3 SLC23A1 DCDC1 RXFP4 PLEKHM1 TRIM22 RASAL2 KCNJ5 DLGAP3 STRA6 TMEM200B EDRF1 C20orf202 PRICKLE1 PF4V1 IL10 CTSE ABCA12 H3-4 MAGEB18 GSDMD NOTCH3 OTUD7A CPAMD8 AHI1 QDPR ARHGEF39 C1orf74 NCAPD2 POMGNT2 AHR CYBA FER CRKL FSD1 NCR1 ULBP1 ICA1 POU5F1B PJA1 STEAP3 OCEL1 MICB SLC33A1 ANAPC4 WDR83 BSG CYBRD1 CIMAP1C TRPT1 KIF19 CCDC174 GMCL1 ABCB9 PLA2G4B OR1S1 FAT1 TBCEL ZNF227

Column: pone.0138726.s006.xlsx-random_modules-rand_314
Genes (62): RXYLT1 FREM3 HAVCR1 KNSTRN POLR1H RPS6KC1 SLC22A15 ABCC11 ARHGEF33 CRB1 PGBD1 CD5 ACE2 LCNL1 DNAJA4 ACOT13 CATIP ZNF622 LPIN2 ARL4D DDX41 PIK3C2B YY2 UBL4B RHOC OGFOD1 TMPPE IL18RAP CST9L SLC44A3 TRIM68 PNPLA5 MRPL22 HUS1B RALB CLDN8 MON1B ZNF649 LZTFL1 MTNR1B MYL9 MRI1 OR56A1 DRG1 KCTD5 TTC23L ST6GALNAC3 SPATA46 OR10AC1 OIP5 MRPS17 ITPR3 LY6G6F CPTP SLC25A10 SURF1 GPR180 LURAP1L TMEM92 MACROD1 ZFP92 OR10C1

Column: pone.0138726.s006.xlsx-random_modules-rand_315
Genes (63): CYP1A2 SPHKAP NKX2-4 SELENBP1 TM4SF5 MYOZ3 UBLCP1 ZNF641 SLC25A44 SPPL3 ZNF721 LHFPL2 TLN2 TFCP2 BRCA2 LTB OR13C8 DUOX2 NCOA7 NHSL3 MYL12B C4B TARM1 THRB HCAR3 SLC35G6 CRIP2 DUSP15 ILKAP OR11A1 ACSL6 EFCAB13 GPR162 MTMR8 WDFY2 PTAR1 PSORS1C2 WDR81 LUC7L3 MRNIP DCST1 MBOAT2 PACRG PLCXD2 H2AB2 UQCC6 PABPC4 TP53I3 TMSB4Y BCL2L13 SPTA1 ABCF3 LDHAL6B PARP6 RAB3A SOX21 GJB7 DCAF12L2 ANKRD37 ALPG BMP7 AKR1C8 FOXN4

Column: pone.0138726.s006.xlsx-random_modules-rand_316
Genes (67): CRIPTO PIEZO2 HOXB2 RORB HFE LCE1C ZNF701 IL27 ZNF430 CCDC17 MARCKSL1 DPPA3 RABL2B OSR1 NEURL4 PUM2 ZFP57 RPLP1 CNTNAP2 TMCO6 OR14J1 ANKRD36C RFC2 MRO PPIA OAZ1 NAAA HAVCR2 UNC5A KCNA5 ACKR1 NAA25 PSME2 DNAJC18 KCTD2 GPCPD1 PREPL UBXN1 DYTN FAM229B KLF4 RPN1 ZC3H11D NDUFV3 AP1B1 ABCG2 GCNT4 OPN3 CHD9 GLIS2 NKIRAS2 CXXC1 ZNF621 PDS5B CSF2RB CTBP1 GABRR2 LYRM4 CDIPT PEX19 PRDM6 FAM13A CPNE9 NPW ASCL3 POLR3A ANO8

Column: pone.0138726.s006.xlsx-random_modules-rand_317
Genes (58): OR9G4 SIRT6 FYRD1 B3GAT2 MYH9 RFK CASP8 TRMT13 PSMB5 CPNE5 PREPL GGTLC2 THAP12 MTMR8 GREB1 HOXC6 TXNDC12 CCDC106 POMGNT2 MPP3 CALCR TMEM184C RTCB MPHOSPH10 APOF PSMB9 KCTD18 APBA3 PIGL DNASE2B ELF5 A1BG ZNF839 AIG1 PKD1 MCHR2 SAPCD1 PPP1R11 CYFIP1 MPP4 GIMAP1 PCDH1 C3orf62 SMG1 CEP164 DUSP3 SLC22A17 PCCB NIP7 XYLT1 TGFB2 R3HDM2 TRIM27 FXYD4 FHOD1 CFLAR CD72 DIRAS1

Column: pone.0138726.s006.xlsx-random_modules-rand_318
Genes (58): SMARCE1 CT47A10 POLR1H CENPU MEX3B PHF21A FAM221B HPS1 KIAA0040 LILRA1 GAL3ST2 OR8J1 ZNF571 PSMB8 CPNE6 PLGLB1 UBE2Z STMN2 KCNJ4 CYP4V2 ACTL10 MTPAP GAS2 GABARAPL2 GAPT GPR62 ERG28 NEFM THEM4 PDE3B TMEM97 ZBTB49 NECAB1 ADAM12 GAGE12C MX1 H2AC12 RDH13 PKIG PPA2 NANOGNB MARF1 TET2 CPEB4 TMEM40 IMMP2L TOMM5 CDH23 KRT23 F11 DTX2 SASS6 GPR75 NUPR2 DYDC1 GCH1 JUNB CCNF

Column: pone.0138726.s006.xlsx-random_modules-rand_319
Genes (73): SCCPDH PDLIM2 ETF1 RAB34 USP48 CKS1B CLEC2A LTC4S GOLGA7 WASF2 PPP1R11 DCP1A LSAMP DOK2 SETDB2 XKR3 SLITRK3 NODAL OLIG1 HSD3B2 MRGPRF GABARAPL1 VPS18 SCRIB TNFAIP8 NEXMIF ZMYND11 PLSCR4 GPR15 KLHL1 PTPRE RBM4 TTYH1 CLEC6A CTNNBL1 CMKLR1 FN1 TIGAR KLHDC8A SIRPD MAGEB2 TRIM39 NCKIPSD TRIM32 FNBP1L IFT172 FAM193B USF2 MAGOH ERCC3 PCDHB15 MAX GPN3 C10orf95 ERH SPSB2 RXFP3 CAMK1G CYP20A1 TBK1 BLNK TIGD1 DDAH2 BAD FBN2 TCAF1 OR8B12 NIPA1 SENP2 MCM2 OSCAR KCNG3 HCST

Column: pone.0138726.s006.xlsx-random_modules-rand_320
Genes (65): SDK2 MOSPD3 DNASE1L3 FOXD4L3 DNAH10 TSHZ3 IGFBP6 SVEP1 PRKAA1 SWSAP1 GYG1 EPHX4 GPAT2 SSTR4 PTRHD1 GCNT2 DDR2 MTCH2 PCDH17 TMEM14C NMD3 ACE PLCD1 GFPT1 STEAP2 NRIP2 SMR3B OFD1 PI4KB DOCK6 ZNF358 EIF2B2 GNAI1 TACR2 CPTP ZBTB12 GRAP2 TUBA1B RHEX TENT4B RABEP2 CCND2 CCK NMRK2 OR52E2 MORC4 DDRGK1 STAMBPL1 SLC25A23 SPATA46 RELL1 DEFB134 RPL13 SFRP4 ZFP36 ANP32E HSPA12A BTF3L4 TCEAL4 DPY19L4 SNX32 MAGEB6B SDCCAG8 CDS1 DRC8

Column: pone.0138726.s006.xlsx-random_modules-rand_321
Genes (63): LIPM LSM2 FAM107B HORMAD2 ZYG11A HUS1 THBS1 ELL3 CIP2A DRC12 CT47A12 LSG1 C1QTNF5 TTC8 OR6C2 TMTC1 PMM2 C11orf96 HERC3 B3GALT4 PACRG TSNARE1 APTX MYO9A SURF6 PCDHGA4 RAMP2 GTSF1L GINS3 RXFP4 GADD45A RILPL2 TWF1 HCST RRAS2 PECAM1 KCNIP3 UNC5CL KLHL21 RNF138 GPNMB VKORC1L1 PPP1R7 LEKR1 ZNF433 IMPG2 SPMIP4 BCL2 SORBS2 GABBR1 DRD5 HSPA4L OBSL1 CRLF3 LILRA3 ODF2L GP6 HJV VEZT FAM8A1 NKX2-4 GALNT2 CITED2

Column: pone.0138726.s006.xlsx-random_modules-rand_322
Genes (65): PPP1R11 VPS9D1 ITGAD LIPH GMPR2 SH2D3C PHTF1 SLC9A8 KRTAP12-3 TMEM116 MMP2 GPSM2 MOB3B OR5F1 CCDC117 ZNF675 SHISA8 RHOA CRISPLD2 PLCL2 CST8 KLF7 PMPCB CDC42EP1 HLA-A PPP1R18 ADCY2 KAT6A PROCR NEXMIF MYO15B RNF111 EEA1 RHOH TLR7 GUCY1A1 PPM1L FSD1L RGPD5 PACC1 TPGS1 PFN1 OR52M1 HBEGF AATF PCDHGB3 GABBR2 B4GALT4 SPACA4 DDR1 CELF5 FGFR3 SASS6 OR6C76 ATP1A2 SMC4 KRT73 SPRR2B DCX RAD21 PTPRN FGFR2 PDCD6IP DZIP1 PIGN

Column: pone.0138726.s006.xlsx-random_modules-rand_323
Genes (63): ZCCHC18 PIGO HLA-A LENG1 WFDC3 ALX1 TJP1 C17orf58 ZFP37 FOXD3 SEPHS2 FABP9 NREP SV2B HLA-DQA1 ESPNL OR12D1 COL18A1 HLA-DMA BOP1 DNM1 LRCH3 HSPB1 MBD3 C1orf167 MRM3 IQCH DSCAM KCNE1 NDUFA2 RPUSD4 PLA2G4D GSAP ENKD1 ENTPD1 KLHDC4 PTPN23 RBM6 NIPSNAP3A KIR2DS4 IAH1 ZNF689 DAZAP1 SLC15A3 PDE3A IPO9 IFI44 PLEKHM2 ASB8 ODF1 QTGAL NAB1 NPDC1 CD79A WDR36 MYPOP ADAMTS16 NRXN3 ALG1 ABCC10 H2AC12 RSPH6A DPYSL4

Column: pone.0138726.s006.xlsx-random_modules-rand_324
Genes (71): CD14 ZNF311 ADAMTS1 TMEM123 TMEM202 EML1 KIF12 FUS OR1Q1 DHX40 BICRAL NPBWR1 SRFBP1 KCNJ9 UTP18 LAIR1 VPS41 HSPA9 ARL6IP1 KRTAP22-1 TUBB OS9 CPA5 BEX5 CRAT TIRAP PFDN6 MVB12A TNRC6B UNC45B HNRNPD PRPF40B PLIN3 KCTD2 CCDC106 XRCC6 FCRLA STAT3 AICDA C18orf21 APOBEC3F AMIGO2 HEXA FGF12 GCNT2 GLDC TMEM70 EXT2 DEFB129 EPOP NUP62CL OR52B4 FBP1 POGK CMC1 DEFB118 SF3B3 NOP53 BTG1 MT2A CPEB2 THAP7 RWDD4 ACSM3 DNAJB9 CYTH4 CPS1 CFAP206 TCIRG1 LMO3 CTNND1

Column: pone.0138726.s006.xlsx-random_modules-rand_325
Genes (71): TAL1 FCER1G H2AC14 ASB11 TXNRD1 PDIK1L CA1 IQSEC3 ZNF280B OR2J1 RCN3 ANAPC16 SLC25A15 RIPOR1 OTUD4 ASTL MYBPC1 TRIM27 TEX14 DRAXIN DRAM2 ZNF273 WHRN MTMR6 TRIR RAPGEF1 EBP MITD1 PROK1 MGP CYP4F3 OR12D1 ZNF354A AKAP14 GGCX SLC27A2 HKDC1 BIRC7 MSH5 PLEKHG7 MAP3K13 NME5 H1-3 MSRA AHDC1 SPAG5 DEFB1 KRTAP10-7 C2CD5 GRXCR1 GUCY1B1 OR8H1 ARPC1A CLCF1 DGKA DOC2A SGO2 ZPLD1 TNNC2 F11R CELF1 LRRFIP1 TTC29 GNB5 KLRC4 PALM2AKAP2 GNA12 ACOT12 ADAMTS8 HPN DNAJB12

Column: pone.0138726.s006.xlsx-random_modules-rand_326
Genes (67): ATMIN RGL4 MS4A5 UGT1A7 CALHM6 F2RL1 HMGXB4 PGLYRP1 SCAMP2 FLI1 SURF2 NECTIN1 ACKR1 MTX3 COL11A2 SLC50A1 TMPRSS13 RBM8A TRIM74 KLHL42 KRT9 MOS HS6ST1 DAGLA KRTAP10-11 BRCA1 NPS OR5K1 AFG1L SFRP4 IL12A LCE3A ACOT12 GLG1 PLA2G12B PCSK6 MAGEC3 LY6G5C CAV3 CRISP3 GLB1 LRRC34 LRRN3 RBSN SLC29A3 GPR62 RPH3AL SLC24A4 DMRTA2 CRTAP MRPL28 SLC41A3 HOXC5 SEZ6L2 NUP85 CTAGE8 LIMS3 SIRT6 MCTS1 PSMB9 SSC4D ZYG11B MRPS23 AOAH AKAP14 ETV5 B4GALT2

Column: pone.0138726.s006.xlsx-random_modules-rand_327
Genes (65): FOXRED1 HYAL3 PHYKPL PCDHGA9 POLR3E SF3B3 ZC3HAV1 GPS1 SAT1 SAGE1 KREMEN2 ATXN7L1 C11orf16 SHANK1 TNIK ADISSP DDX3Y B3GNT6 ITPK1 FYTTD1 UTY DOK6 TET1 SIMC1 ATP5F1A BRPF3 SHROOM3 WWC2 PNLIPRP3 ACOXL MED21 NDUFA3 PREP DR1 OR2H2 VPS11 KRT24 ITSN2 FKTN LHX9 WNK1 SULT2B1 TXNDC11 LY86 OR6T1 AQP6 RNF44 PPP2R5E C8G LNPK TBC1D16 ABTB2 MAGEA11 ASPM NFIC TARS3 PSG7 ABCF3 NRIP2 PDCD11 TMEM165 KRTAP19-2 EIF4H OR4M1 ZNF317

Column: pone.0138726.s006.xlsx-random_modules-rand_328
Genes (71): LRRC58 PRKAR1A BIVM CLIP1 RARS1 MOGAT2 UGDH CNOT10 PHF3 HBE1 BCL2L14 TDRKH ZYX CCKBR PCDH12 ATL2 EMC2 LGI3 CSRNP2 HSFX1 RHPN2 RPRM MCIDAS PDCD6IP KRTAP22-1 DHCR7 NOL10 SLC35D4 EIF4A3 RDH13 CENPU NT5DC4 GAST DHX16 ZNF567 OR2I1 RBL2 KCTD21 DNAAF9 PPP2R5E KCTD17 SCAMP1 CDHR2 MORF4L1 MMP28 ZNF467 BAZ1B ZKSCAN1 SPP2 TRPS1 FAM209A ARL5C HOXD4 OR6N2 FHIP2B SHISA6 EMSY OR2H1 EP300 PLTP ZNF267 IL17REL UBL7 PTH1R DENND3 FSCB LARGE2 LENG1 MYBL2 MDFIC IFNE

Column: pone.0138726.s006.xlsx-random_modules-rand_329
Genes (64): HLA-A SLC24A5 C19orf25 CAMTA2 RNASE6 OR5I1 BMF COL5A3 ZNF587 FRMD5 CLCN5 LSM14B TXNL4A TAF3 SPINK2 ENTPD4 MLX SLCO1C1 ERI2 RAD51D KRT79 IMMT KLB HAO1 C17orf107 GATA6 GDAP1L1 GPX6 SSH3 AK2 SENP5 CLNK CLEC2A TRIM43B NAT9 WDFY4 SULT1C2 ZNF599 IFNB1 UQCC4 CRYGA USP48 SLC19A3 MAPKAPK2 TAP1 NLRP14 SETMAR MAEA OTUD1 MUC3A TUBA3C COL6A2 SULT2B1 SENP6 PLAGL1 LTA TUBB3 COPA PVR OCA2 OR2L13 DCX GLYATL2 NANP

Column: pone.0138726.s006.xlsx-random_modules-rand_330
Genes (65): TSBP1 MRAP2 STAR CENPH PGK2 PRPSAP1 FNTA VCF2 NTAN1 C1orf167 ACP6 RNF14 INO80B SRR FAM186A TRIM25 PHF6 CDH3 CTSE KHK OR5M9 AFG2A PARK7 AAGAB FILIP1L CYTH1 TIGD7 ZNF16 DET1 TRMT11 SWSAP1 ZFPM2 XRN2 FRG2 SIK3 KBTBD6 TEX11 PAPOLB STARD10 A2M MLPH TMEM121 RANGRF WDR5B PHYKPL GRPEL2 CRAT NSMCE3 RABL6 SFTPD NLRX1 CKS1B DLST ORC3 CD59 CLTA RPS7 GOLGB1 SLC25A24 MEF2C TFF2 BAG1 GPANK1 NMT2 RNF40

Column: pone.0138726.s006.xlsx-random_modules-rand_331
Genes (66): HOXC6 ABLIM3 CFTR H3C7 ALKBH1 ANO6 EEF1A1 ELAVL3 MRPL55 OR4Q3 LPCAT2 GSE1 SPRING1 DDI1 CATSPER1 ST14 KLLN TRIM68 H3C15 PFDN2 CTNS DUSP4 OR8G5 THAP2 ZNF679 OR9I1 HELB TMEM79 FAH HPSE2 NLN CCNDBP1 FBXL4 ATP6V1G2 DLEC1 LY6G6F DIPK1A TRIM39 MR1 BEND6 ZC3H11A LMNTD2 SYNPR MMGT1 ZBTB22 HOOK1 DET1 KLK3 PARD6B FGF3 RCN3 ACE KHK TFB2M MCHR2 SLC12A2 PTS FAM91A1 PARP3 MRC2 KCTD17 ADGRL2 OR4E2 OR2H2 OSGIN2 ALAS1

Column: pone.0138726.s006.xlsx-random_modules-rand_332
Genes (60): BOK GHSR MACIR UBC EIF2B2 PSORS1C2 ZNF655 NMT2 PCDH1 SIGLEC10 CIAPIN1 H1-4 GRXCR2 RGL4 ATP5MC3 NLGN4X TP53I11 ZBTB6 NEB PI4K2B LGALS1 SERPINB7 KDSR GPR55 PCYT1A OR1A1 MRPL19 DYSF RAD51B LPP HTATIP2 SAP30L TFPT PCCB SMYD4 DDX49 TRIM39 CTSV CTSL PIWIL2 POLL ATP6V0A4 FAT4 IFI44L USP17L5 SLC25A23 RNF14 VSX1 GSDMA RBMY1E ZNF443 CAND1 GHRHR CCDC157 HDAC11 SLC47A2 UBN2 CCDC80 NCR3 EFTUD2

Column: pone.0138726.s006.xlsx-random_modules-rand_333
Genes (69): RRAD PCDHGA7 RNF13 NLRP7 ANO4 PDC UBE2S SRGAP2C SPDYE8 PSG1 WSB2 MDC1 NT5DC3 NOMO3 CPA6 FKBP6 PTGES2 CBR1 RCL1 PPIH ZNF98 ODF4 HR HSPBP1 PRAC2 TRIM61 GAL3ST3 OR2W1 NRM RBM44 POLR1H RREB1 TTF2 GIGYF2 KRTAP10-2 GPR155 DAXX CKB KIAA1958 SLC25A26 MMACHC SKA1 TAS1R1 SLC25A11 TSGA13 ASNS HNRNPA3 CDIPT PRM1 RRP7A CBFB SLC17A4 PBX2 PDPN PLCB2 RTN2 WWOX CYP27A1 RCN1 TMEM190 KIR3DL1 MROH1 GSTK1 CBX8 STAMBPL1 CDSN AK4 TRMT9B GMNC

Column: pone.0138726.s006.xlsx-random_modules-rand_334
Genes (61): DPPA5 IL5RA SDHAF1 TPBG HLA-DRB4 MTCH2 SDR42E2 ZNF217 PNKP VAX1 PNPLA2 CBX2 ZNF383 SYNJ1 AIRIM EGF CREBZF LTBP4 KLHL12 C3 SLC25A47 ING1 MBD5 IGFBP3 PGD EML2 XKR8 ADAMTS15 KCND2 C1QTNF9 ZMIZ1 FAM120AOS BOLA1 PLCE1 ZBTB38 RCOR1 LAMTOR1 CAMSAP1 PAX5 PABPN1 OTUD7B DAD1 PIGX FIMP1 SLC33A2 COL9A1 KYAT3 MRPS18B MYOD1 PNPLA5 DDT HES4 CHL1 DDX54 ZCCHC17 HNRNPL MSH4 HOMER2 SLC43A1 CCDC68 MSRB1

Column: pone.0138726.s006.xlsx-random_modules-rand_335
Genes (68): NRTN CTDSPL FKBP4 PTGES3 ACTR5 TCEA1 SPPL2A RNF181 ERGIC1 ACOT7 SLX4 BBS5 LRRC34 AFF4 CNTN3 SI ARL11 UGT2B4 BBS12 NIPSNAP2 CDC42SE1 TMEM176B ACTN2 FGFBP3 OSBPL9 OR5M11 DNER GABBR1 ZSCAN31 CDY1 BBC3 VWC2 GAGE12J LIME1 UBD DLG3 RGPD8 ADCK5 TECPR2 ATG12 RPE65 WDR26 ATF6B ROGDI TAB2 MBTD1 SERPINB9 LIPE ZNF771 ELOVL7 TTN PRKAR2B PIGK DMP1 RNASE9 ACADS PROS1 TSACC TENT5D RANBP6 POLR1H DBNDD2 LYZL2 RAD9A FCAR ESCO2 KIR2DS4 RIC8A

Column: pone.0138726.s006.xlsx-random_modules-rand_336
Genes (70): KIFBP PGM5 ARSJ BEST4 GPRIN2 CYP1A2 MRPL48 ATP6V1G1 SV2A CCNB1 VARS1 HMX1 TMEM135 TRIM15 LCORL LILRB5 SLC17A2 ABCG4 NGRN C7 CCR8 MPND LRIT2 ABCA6 FGFBP3 OR51T1 PPP3R2 ERG STAM TTC32 KCTD4 GALNT4 SIPA1L2 MRPS9 NOL8 DCDC1 BEND5 OR14J1 SLC38A9 PANK3 CNOT3 PPDPF MFN1 SCGB3A1 MPZL2 C10orf67 STARD8 PCYT1B PTCD3 CYP2R1 SLC25A39 ZNF703 MCTP2 ORMDL1 TEKTIP1 PUSL1 ZDHHC9 TMEM190 TMC4 CCT6A TTLL4 NMD3 NOM1 TYK2 IL12RB1 JCAD MICOS10 RHBDD3 APBA2 LDLRAD2

Column: pone.0138726.s006.xlsx-random_modules-rand_337
Genes (62): PRDX1 RXRG LONP1 GJD2 METTL1 ZFR FUT1 SDC3 SLMAP NKD1 SNX25 CLDN23 PNMA8B EXTL3 TMEM82 TMEM81 DAOA BRICD5 MZT1 IFTAP OSTC ANGPTL8 CCDC73 OR9G4 PALM3 ERI1 DHRS3 ASCC2 TPH1 EIF2S1 TMCC3 PTHLH COL11A2 RNF217 NCAPD3 ISY1 AFF2 TCIRG1 HLA-DRB4 TLR10 HLA-DRB1 CXCR2 SIK1 NWD1 RGS4 PEX11B BHLHA9 NLRP1 APP GRB7 DHRS12 PRSS51 FOXN1 KLHL27 DIPK1A FBLN1 DERA FAM156A FLT3LG NEB TMEM125 SIN3B

Column: pone.0138726.s006.xlsx-random_modules-rand_338
Genes (64): SMTNL2 RNPC3 CALR RBP4 CTSA RNASE4 DRD1 MEF2B TRPM6 CALM3 TRIM47 NKAPD1 GK5 NBPF11 RAD52 BYSL FMR1NB PNPLA5 LCE3C KIFBP RACK1 ZNF646 PPP2R3A GCLC SUSD2 DLG3 DSN1 TMEM156 UBR1 OR1L6 MRPL27 ADM2 PCDH18 SYT14 PRR4 TCTN1 ITGA9 VSTM1 SLITRK2 PPP1CB ZDHHC21 SPACA1 ZNF140 CFTR ALOX5 LMO4 PYCARD SAP18 GDF5 SSPN VPS29 GJD4 IER3 PIP5KL1 OR5H15 INKA2 WDR72 ZNF264 CILP2 SHISAL2A CALHM5 C2 KATNA1 ETFDH

Column: pone.0138726.s006.xlsx-random_modules-rand_339
Genes (64): ZBTB38 TIMD4 AKNAD1 SMCR8 ZBTB12 HBP1 KCNC3 COL6A1 ARMC6 BCHE USH1G HACD1 CRPPA SUN5 ARIH1 PSORS1C2 WDR4 NAV3 ACP6 ABCC5 RCSD1 MMP14 CDH19 MRC1 RASAL3 NAV2 PTS ACO2 DHX58 COG8 CRY2 BLNK OR12D3 PIWIL1 BAG6 BCL2L1 MEIS1 TRIM64 XPO7 CCDC32 H2AC20 POLQ SYNJ2 ASTL RGL2 TIPARP NPBWR2 BPIFA1 CTDSP2 IFNA5 MOGS FEM1A OVOL1 MT1E VWA7 HEATR6 SORCS1 MAFK TMEM270 RUFY3 ZNF410 ENPEP LNPEP TAF1

Column: pone.0138726.s006.xlsx-random_modules-rand_340
Genes (69): CIMIP6 ANP32A CRIP2 IP6K2 TAS2R7 BRD10 SCAMP4 CENPVL3 RRM2 KIR3DL1 RHOC TMEM131 FLT4 YWHAE SIM2 TSR2 AMZ2 SSR4 DPM3 FAM234B SMAGP PCDHA12 SCGB2A2 GPR39 TASP1 ARMH3 DHRS4L2 DPP8 GABRA2 UGT3A1 POU4F3 ZNF71 FOLR2 IFNL2 H2AB3 THAP12 NAT8 ZNF516 CCDC33 COLGALT1 ARL17A OTUD6B TATDN1 MGAM TBX22 WRAP73 KCNJ12 PXMP2 C14orf39 CPNE8 INPP5F CHP1 HOMEZ IL4R MYBPHL ZMYM5 MPO MEDAG ZNF575 AFF1 ADCY6 SBSPON GABBR1 RBMXL2 NT5DC1 HLA-DQA2 MNAT1 BANK1 TMEM45B

Column: pone.0138726.s006.xlsx-random_modules-rand_341
Genes (69): ZRANB3 LCE5A H4C11 APPL2 CDR2L GPR88 LRP3 DOLPP1 AP5M1 FLVCR2 NLRP7 BICDL2 ADGRB2 BCOR FMO2 CLIC3 PRKX TMEM263 FBN1 FBRSL1 XPO6 HDDC3 MORN4 RSRC1 SPATA3 GCKR VWA5B2 SLC16A9 SMURF2 ATP13A1 STOML1 LYSMD4 CCDC66 SOCS2 ARL6 C8B FAM181B RPL19 PCDHA5 MYOD1 CCDC22 CACNG5 FBXO39 KLHL35 WIPI2 CAVIN3 LRRC4 RAB30 PLEKHG7 NFATC3 OR10J5 LTA ZNF296 ZNF28 NDUFAF3 AOPEP PSMA4 SKP1 ARHGEF3 CWF19L1 UBE2V1 ARSL FCGR2B OR10H2 EML6 GNL1 POLR2J2 FSTL1 CARD16

Column: pone.0138726.s006.xlsx-random_modules-rand_342
Genes (64): SLC37A2 CNNM4 CCHCR1 MSH5 MAD1L1 LRTM2 VRK3 NKIRAS2 TMEM238 JUN DTWD1 ETAA1 TMEM217 PPM1J RAD51 ADAMTS1 HTATIP2 RIOK1 CKLF-CMTM1 NLRP7 SPRN EIF2AK4 HLA-DQA2 RRP12 FGA CTC1 OR6X1 HSD17B13 RMDN1 KRTAP21-3 H2AC21 HOOK2 OR5B12 ZNHIT3 GDPD3 RSPRY1 CLIP2 IDE GAGE10 SLIT1 TAS2R40 LY6H GIPC3 C7 UBD OR6F1 STPG1 ADGRF5 NFATC4 DCDC2 POLD3 CDH17 AK1 TPTE AMIGO1 MBLAC1 INPP4B PRICKLE2 POLR1G VWA2 TAS2R16 DCBLD1 FOXI2 MTERF1

Column: pone.0138726.s006.xlsx-random_modules-rand_343
Genes (65): FCGBP ZNF471 GCC1 PPT2 TMEM143 SLC35E4 HYAL4 KLHL32 SUMF1 SPINK14 ATN1 SLC26A6 NIF3L1 SYBU FAM185A NBEAL2 DCAF8L1 CCDC33 RNASE9 HAT1 TCF24 RP1 OR5T2 CDC50A UBE2D2 GOLGA6A RASIP1 TPD52L2 FAM90A10 OR2J1 OR4D2 FCHSD2 ARX ZNF445 ANKRD12 SULT4A1 PKP4 DNAJC27 TOMM22 C1QB STAM GINS1 STX6 PLA2G4D NOTCH4 PTGES LAMA2 NLRP8 GLT8D2 PHF2 ZNF141 NR1D2 ADGRA3 TXNL4A DIO3 SSU72L2 E2F3 UPP1 RADX HDC GULP1 MDM4 SMUG1 CBX2 CHST12

Column: pone.0138726.s006.xlsx-random_modules-rand_344
Genes (71): SNRNP40 KDM7A OGFR GPD2 CD320 DNAJC1 AFAP1L1 C6orf136 RAMAC DCDC2B CSTB KCNIP2 FLOT1 XKR8 ZNF420 HTR2A FAM178B KRT75 ADAM10 SLC29A2 RFNG GATAD1 MS4A8 SMCO4 ARHGEF25 ERMAP DBNDD1 PRTN3 ZC3H18 GDI1 PRTFDC1 EIF3F TEKTIP1 MTMR12 IPO7 JADE1 YWHAQ OR1E1 L3MBTL4 CCN4 DIO3 FLNB CPSF6 TM6SF2 EEF1D PSMB9 VGLL1 GPR27 TMEM131L CFAP95 MLF1 YTHDC2 FANCM ILRUN RAD54L2 ATF5 MAN2A1 HLA-DMA PPP2R1A KRTAP2-4 HMX2 ZBTB47 HIC1 SLC25A52 PRLR PGD AJM1 PSMB8 DYNLRB1 RIMBP3C UBXN2B

Column: pone.0138726.s006.xlsx-random_modules-rand_345
Genes (61): TMEM160 GNAI3 HSD17B14 CEP97 SAMD1 ALPG THAP5 AUH ZC3H18 IZUMO3 MEGF9 RIOK3 PRDM14 REPS2 LPO KIF16B OR2L13 GPR143 GPR157 TMEM179B NECAB2 FANCG SMIM45 RPL7 NEBL AKAP19 FUT6 MRPL37 VPS51 NKG7 STK35 IRF2BPL LRRC38 GABPB1 SPMIP4 XIRP2 CHGB PSMA4 ARFRP1 NHERF1 TMC5 PLXNA4 IL31RA ATF6B PPY GSX2 SCRG1 DDX41 BCCIP CLDN1 RNF14 CIAPIN1 POU3F4 OAZ2 ARMS2 VASH1 DUSP2 ZNF438 RHBDL2 CTAG2 PTTG1

Column: pone.0138726.s006.xlsx-random_modules-rand_346
Genes (70): CEP15 FHOD1 RPS16 MLLT10 ZNF705G COMT TLE6 TBC1D7 POT1 ZRANB3 FAM89A HLA-E OR1D4 PBX2 POTED CNGA1 GRIN2C SF3A2 COL11A2 SLC4A11 PFAS CNEP1R1 MED8 CLEC14A ZNHIT6 ZNF311 CCL28 KRTAP5-4 TMPRSS15 RRBP1 TLCD2 HDAC8 FAM43A ANXA3 RPP21 OR8S1 NBPF15 CDC42EP4 PATZ1 SMAD4 KRT78 OR6C76 FARP1 CPSF1 SIGLEC10 RUMY3 ADARB1 YBX2 TMTC2 HMX2 SKAP2 NAAA FBXO25 SRI CA6 HNRNPH1 TUBB2A PDCD4 TMEM175 ZNF133 CT83 EXOSC3 LHB TNFRSF1B PURG FAM227B HIGD2B PSORS1C1 PIGA CREG2

Column: pone.0138726.s006.xlsx-random_modules-rand_347
Genes (63): NICN1 FHIP2B C3orf80 BMPER CD14 NXNL2 IL2RA ANKRD29 FAM131A NARF C16orf96 SLC26A6 REEP2 FECH XPNPEP3 NR5A1 HIC2 SPRR2E ZBTB22 AMPD1 PYROXD2 SH3GLB1 PPP1R3F CMSS1 TTLL4 SLC44A2 MEF2B NTN4 CHCHD6 GGCX DOCK6 GCC1 ABHD16B TRIQK PLCB3 TJAP1 ZNF493 PCDHGA9 ZBTB21 CPA5 OR14J1 ZNF43 GLCE ZCWPW2 ATXN3 INTS15 FGF14 C16orf78 WDR46 CRH TUBAL3 TEX2 POLDIP3 TAX1BP1 PILRA TRIM49D2 ZCCHC13 RRP1 UBE2Q2 NPW KLRG1 ESPN TOB1

Column: pone.0138726.s006.xlsx-random_modules-rand_348
Genes (66): PAG1 STK17B PTGER1 IL22 BCL11A CBS ADPRHL1 KLRD1 SLCO4C1 FAM216A PRKX NUDT15 DEFB131A PPP1R3C BAG2 LYVE1 DHX35 RGS13 RALGDS MAP3K2 ZSCAN18 TSPY4 POFUT3 CORO2A SETD7 ARMC2 TIAM2 SUSD2 SHC2 RNF128 TGFBRAP1 IL3 HOMER1 SORT1 SIGLEC14 CBLN3 CLPTM1 GRM1 KIF15 PHF20 PTPN20 B3GNT8 NADSYN1 DRP2 ADGRF1 CD3G SSX4B ZFP57 CCDC184 ACSM2A NEUROD2 RGL2 KCNF1 ZFPM2 NRF1 HNF1A FOXI3 SETD6 TSEN54 BBIP1 TRIM27 VSX1 SFT2D1 OR56A3 ZNF668 STXBP2

Column: pone.0138726.s006.xlsx-random_modules-rand_349
Genes (55): NCAM2 CDKN2D TMEM63B RHBDL2 CST1 PRAMEF20 DNAJA4 ARHGEF4 BUB1B FREM2 MCAM FBRS TRIM26 PLAC8 NR0B2 METTL26 STRBP CDIN1 CFI CARD16 TAPBP GOSR2 TMEM82 SPCS3 PRPF6 WDFY1 RNASEH1 LRRC4C IDUA STX1A TMC2 SWT1 NR2C2AP PSMB9 GATA6 ARGFX ANXA2R HS6ST1 DMRT3 OR4D6 LRP10 ZNF676 KRTAP5-10 USP22 PARD6G TAS2R8 TRPM6 TNKS2 TAF1C C2orf68 RBMX2 CIAPIN1 SYT11 ZNRF1 LST1

Column: pone.0138726.s006.xlsx-random_modules-rand_350
Genes (67): HBP1 SPAM1 HJV FBXW9 WIPF3 TMEM234 SLC15A2 GFAP CDKN1A PDGFRA BEX1 IL18R1 JUP LSM12 C1QA ABHD18 ARHGEF18 ATF1 ZNF101 ODAD3 ERGIC1 OR1G1 RLF GABRD CAPZA2 CALU PSCA SENP7 THYN1 MPP4 CTNNBIP1 PSMD6 TNFSF12-TNFSF13 DNASE2 MICALL2 TAS2R19 RAD51C PLEKHA3 ERICH6B RAB5C TBC1D3F OR52E2 MYLIP TMEM160 ZNF491 TGFB1 RNPC3 ZSCAN23 C4A FOXN3 UCN3 TMEM229A LMF2 PROSER3 GBP2 DEFA6 POGK KIR3DL2 OR5AN1 DERA KPRP SEMA5B PPP1R14B BZW2 OS9 ANKRD42 SCIN

Column: pone.0138726.s006.xlsx-random_modules-rand_351
Genes (67): PPEF2 DCBLD1 ZNF346 OR4D5 INPP5D NECAB3 AASDH BMF MAPK14 ABTB2 SH3GL1 ZNF606 EPHA8 TNF LYVE1 SLITRK3 FOXB2 USP49 MCMDC2 KRTAP5-6 ZNF563 NPW DAO LRRC37A3 SDF4 PMM1 TMEM86A KCNE2 GOSR2 REXO2 SANBR TSPYL5 AGER PGBD1 TECR SLC6A3 VPS13D PCNX1 C10orf105 AP3S1 KRTAP4-7 ABI2 SCNM1 M1AP OR10H1 TMTC4 SSX4 CATSPERB DSG4 HOXD12 EPS8L1 ONECUT2 DHRS3 RPRD2 SCOC SNRPB2 PARK7 PTBP3 RLN3 KCNG4 KRTAP21-1 HOXD9 PGAP1 COL4A4 GCC1 SERINC4 TBCA

Column: pone.0138726.s006.xlsx-random_modules-rand_352
Genes (67): MPV17L H1-7 HSPA8 CCPG1 HLA-DQB3 DYRK4 ATP6V1G2 CLEC2A CLMB CPZ RIPK2 TPCN1 F8A1 ZFP28 TMEM156 H3-5 MANEAL GRIK2 HSPA4 STAM2 DOP1A RASSF3 TPD52L2 ATP6V0C PARP2 CRMP1 AGAP2 USP2 ADAP2 SLC26A4 CDSN PON1 OR2J2 IL36A PSMD10 KLRD1 LRRK2 KREMEN2 AGBL1 AQP6 TRIM39 ZMYND12 KRT81 KSR2 AGRP ZNF281 LENG9 ZFP82 IFT27 ADAT1 RNF157 BTNL2 PTAFR ABHD2 SCML1 KIZ UGT2A1 AMN ACVR1B LRPAP1 TAS2R46 PKD1 CCDC32 CMSS1 CDKN1B ALOX15 RPS23

Column: pone.0138726.s006.xlsx-random_modules-rand_353
Genes (69): NPDC1 FRMPD3 WDR73 XKR7 OR5V1 NETO2 FAM228B KIFC2 HMCES CRACR2A LALBA SERBP1 ITLN2 TBC1D19 TMEM69 TCP10L SPECC1 PLEKHO1 PTGER1 SLC17A5 SPI1 TF ZNF556 SCAF8 COPZ2 TIMM9 PROZ PPP1R12A CEP20 RPP21 DLD NTMT1 ZNF154 FBXO41 MRPS21 OR2J1 SKIDA1 SERPINB10 GMPPB AGPAT1 FARP1 KRT78 ZNF763 NARF CCNH CPNE3 NOP16 SRSF7 BMI1 WDR72 PGM2L1 ALX1 SORCS2 LHX9 MCM3 AGPS RPL28 ABCB4 GYG2 NUDT9 GABRG3 WNT7B LACC1 HERC3 CDO1 ZC3H18 COX4I1 MYT1 ANKRD7

Column: pone.0138726.s006.xlsx-random_modules-rand_354
Genes (56): ANKRD63 OR12D2 SSC5D ZNF497 LYRM4 STUB1 OPRPN PLCB2 SLC6A15 NTMT1 REEP2 LRFN3 PRR14 NTF4 TTYH3 SAP130 E2F3 STRIP1 TBC1D2 RAMP1 FNBP1L EIF6 RHOT1 SEL1L3 TWIST1 ERC1 TESC ZNRD2 CHEK1 SPATA33 NECAB1 RUVBL1 ZXDC ACP5 DXO UBE2Z ADAD2 PAICS ZNF609 C18orf63 BAALC MX2 ELOF1 ADGRG5 MAPK6 JAG1 FAM180B CPVL PACSIN2 OR12D1 SLC37A4 CYB5D2 N4BP3 PTPN1 CCDC200 PTPN23

Column: pone.0138726.s006.xlsx-random_modules-rand_355
Genes (66): TMEM106C KCNQ1 CYTIP ZNF414 BEND2 PAPOLA OXCT1 WDTC1 KIF18A VPS52 ZNF282 DRC12 TEKT5 KRT10 ZNHIT6 DAPK2 FAAP20 ASPSCR1 C15orf61 NXT1 SNRPD1 ADAMTS7 MASP2 HLA-A FCER2 INS BMP6 SCUBE3 VAT1 NFKBIE GJD4 TECR NLRP2 OR8K3 BTN1A1 LY6G5B ALDH5A1 OR2W1 VAPB TMEM222 ARHGAP18 RNF144A PPP1R10 PGAP1 RAB24 YIF1B HOXD3 ABCA3 DNTT ZNF429 LRRFIP1 ABCC6 EFNB3 RNF220 CHM PPCDC WDR19 LRRC36 PI4K2B ZNF385D PCNX2 GPR22 PRRG1 POU2AF1 RBP3 E2F3

Column: pone.0138726.s006.xlsx-random_modules-rand_356
Genes (70): KIF3A ATIC DDT BABAM1 TSSC4 A2ML1 FKBP8 ERGIC1 KRTAP4-11 ZXDA TGS1 PGK1 C5orf58 FUNDC1 HFE KCNJ3 SPTY2D1 SH3BP2 SNCA HOXB4 AGGF1 EFNA4 WHR1 HHIPL1 UBE2E1 MUC16 CSH2 DPY19L1 NOA1 C1QL4 LINGO3 FAM124B PROKR2 ART1 POU2AF2 SNRNP40 VTI1B CLIC4 UGT2B11 DCAF4L1 UBD TRDMT1 MMP19 OR13C8 PCDH17 SRP9 ALKAL1 IQCN G6PD DOCK8 DQX1 FRS2 CDK20 DAXX TNFRSF6B PPP1R3B NHLRC4 KRTAP11-1 PCDHB6 SACM1L TSTD3P TCEAL9 ACSM4 SRRM3 DGKZ NID2 MST1R CHSY1 SNX16 GSTM4

Column: pone.0138726.s006.xlsx-random_modules-rand_357
Genes (72): REM2 IQCC ARHGAP29 SDR39U1 TRIP6 MUC5B FAM20C CRIM1 INTS3 CDY1 MYO5A GAGE12E CETP RBM22 TMEM43 MRGPRX3 PPT2 BAG6 RBM28 PCDH18 TFF1 ZNF701 AMN ABHD17A GTPBP3 ZNF317 RNF20 SETD1A ZNF577 SMG8 NDUFA2 PASD1 ZFP82 CABP7 SCO2 SLC75A1 CLYBL LILRB4 UTP4 MIX23 HFM1 RAD9A SH3GLB1 SNX19 PLK2 BTNL2 SLC2A10 MND1 PRAMEF19 GALNT5 ZNF562 MT-CO1 SPMIP5 RASA2 MAP2K1 ZNF250 ZSCAN31 TUBB SSU72L2 HOXC8 ALS2 ZNF511 EMB EGLN1 RPE THEM5 TSEN54 LETM1 IFNGR2 NR4A1 GOLT1A CRYGA

Column: pone.0138726.s006.xlsx-random_modules-rand_358
Genes (60): POLR1F PINX1 CHST13 MPL DDAH2 CYP2J2 YIPF7 TUBB4A VEGFD TPT1 TRAPPC9 MAPK1IP1L NDUFA3 CHAMP1 ASIC3 TAF15 GNG7 HLA-DMA ST8SIA3 MUC20 OSBPL11 NAA10 NACC1 CFAP251 NUSAP1 IRF2BP1 SYF2 MOCS3 SLAMF7 AMOT SLC35G1 CCDC124 URB2 PDCD2 NRN1 SPATA22 PRPF8 ADGRL1 FRMD7 NCOR2 NOTCH1 EPHA3 MC2R NOA1 ZNF318 CEACAM19 PTK6 RPS6KB1 ZNHIT3 SLC6A2 ALKBH2 UBA3 PROB1 MCUR1 MFF HSD3B7 ZBTB16 FLYWCH1 SLC24A5 PROKR2

Column: pone.0138726.s006.xlsx-random_modules-rand_359
Genes (65): FNDC10 ZNF451 NOMO1 C1orf162 SCP2D1 H3C1 CYP2A6 ATOSA SLC25A53 UBE2Z HLA-DOB TENM1 DAZ4 NEFL TRIM15 PNCK LONRF2 CAD HPGDS PPP1R3B VPS11 ZC3H4 PARG ABHD3 PRSS27 OR12D1 ARNT2 TAL1 TMEM200A NKX2-5 FKBP7 DOCK5 OR5B17 REL ZNF573 NVL CXCL12 GLRX DKK3 ACOX3 MGST2 MDC1 DYNLRB2 TNPO3 HIGD2B PBX4 SIPA1L3 SH3BP1 POLQ ZNF543 SNAP29 KRTAP2-2 CELA1 CELA2B TMEM260 CHST12 SSH1 SLC10A1 EPO BET1 DOK3 FSHR CEP85 SCN3A MIDEAS

Column: pone.0138726.s006.xlsx-random_modules-rand_360
Genes (71): OR10C1 PNPO NOL12 GPX3 TNFRSF1A TOMM20 KRTAP19-3 MISO1 NT5C1B-RDH14 CD7 PRPF31 TXNL4A FOXD4L3 PPIP5K2 HMGN5 RNF148 RPL10A SSU72 LAMA4 ADAMTS20 BHLHE23 SYNDIG1 NCR3 AIFM2 CAMKMT DXO OR2J2 CT83 UQCC2 RHO SUGP1 ZNF862 HOXA9 ZNF20 LSM12 KDM6B RERE PBXIP1 RTL8A SLC35F4 CCDC92 SLC8A1 TLR5 SLC12A3 GRSF1 SMARCAD1 APOBEC2 RCOR2 ERV3-1 PLAAT4 NEDD8-MDP1 HLA-E GABRA5 SPG7 FGD5 DTX1 FABP3 XKR4 PLCH2 DENND3 OR5D3 OR5I1 NRM AP1M2 IL12RB2 WDR59 KIF3C IRF7 ACCSL SLC25A18 NWD1

Column: pone.0138726.s006.xlsx-random_modules-rand_361
Genes (69): HADHB JKAMP SORD EDEM1 MACO1 CLDND1 POLR1C GSG1L S100A11 LMTK1 RHOBTB2 KPNA4 LARP1 ZYG11B ZNF546 PTPMT1 MMP25 NXF2B SHANK3 JARID2 TENM1 FAM184A HAPLN2 C9orf152 RAB32 CYP3A4 ZNF500 MMS19 NHS TMSB4Y MRPS7 MEAK7 ZFP92 PSMG2 CYRIA SPMIP8 POLR2B MAML2 MBLAC1 HEATR4 RMND5A RARRES2 ACOX2 ACVR1 MAP3K14 TMCO5A SNRNP48 ZNF846 APBA2 POLR2I TCF7L1 XRN1 DEPDC7 GPX6 DBN1 PALMD ACER3 ZNF66 MFAP1 OSBPL2 GTPBP4 HLA-DRB3 GSC KDM3B ADRA2A TCF3 SFN SPP1 BPIFB3

Column: pone.0138726.s006.xlsx-random_modules-rand_362
Genes (62): CEACAM16 XTBD1 CCER1 CTH ASNS UBE2O AIPL1 CACNG6 FLT1 RAB5C HLA-E NEU1 HPSE2 GZMH TRIP6 BST1 THAP7 ZNF117 FOXJ2 FHIP1B PCDHB8 PHF2 LAMA4 TMEM229B S100A7A ING3 TEKT5 PDE5A SMIM5 ZC3H18 GRHL2 CTU2 AGPAT2 ZNF660 STPG1 HCFC2 BMP10 TMEM170B SHD AKAP11 RAP1A KCTD16 PPIAL4C SH3GLB2 TBC1D7 NUDT7 SPATA9 CCND1 INSL3 MIA3 FBLN7 CCDC14 RASGEF1A CSAG3 C6orf136 RFX2 CLXN CDK5R1 SLC16A6 USO1 ALOX12 ATP6V1B2

Column: pone.0138726.s006.xlsx-random_modules-rand_363
Genes (62): AWAT1 ENO2 HAGHL OR2T33 NCR1 RCL1 C1orf115 SCN4A NABP1 HSPA9 ZNF224 BTNL9 TMEM45A ADGRG1 IL1R2 SNX24 HES1 ZNF358 HES7 AKR1C3 BTBD16 LRR1 C9 GNG8 CD40 RNF133 ATP5F1A GALM ACAT2 S100A3 LY6G6D TGFB3 SLC25A23 LAMA4 C12orf42 CTHRC1 OR2W1 DHX36 SERGEF ZNF764 RNGTT SON OSCAR LIG3 RTN1 SNRPA TRIM40 MAD1L1 GMPPA KIAA1217 SYT12 AHDC1 SPTA1 NOCT BARD1 OLFML2A ZFAND3 FAM89A SMCP SCN8A GP6 ADCYAP1R1

Column: pone.0138726.s006.xlsx-random_modules-rand_364
Genes (69): AGER DEGS2 MTHFS URI1 NMI SMARCD1 TDRD1 ABR GDPD5 C12orf60 PIDD1 APLP2 RARS1 BABAM1 TNFSF12-TNFSF13 CAPN13 FKBPL FBXO43 RNF212B MGAM BOLA1 HYAL1 PRAMEF20 KCNH4 LMBRD1 PRAMEF1 NRG2 PCMTD1 TCN2 ZNF83 OR2J1 DENND6A RUNDC3B REL CAMTA1 PPP2R1B XKR5 XKR8 B2M BLOC1S4 KIR3DL2 CCT7 PAF1 HTR2B LNX1 RNF220 DPM2 MAN2A1 GLT8D1 IFT172 CAPN3 TMC3 TDRD10 PHF1 CACNA1H HLA-DQB2 REX1BD HDAC11 PIH1D2 PPM1J BLOC1S1 C19orf67 KNG1 CA7 MBTD1 ASPHD2 OR5AK2 LEPROT CEACAM1

Column: pone.0138726.s006.xlsx-random_modules-rand_365
Genes (67): TAS2R7 TTC29 COMMD8 ABHD8 FCAR OR2J1 NXN SLC3A1 CD177 MLX FHIP2A TAF1C GAB1 CD38 MRC1 PRH1 FAM47B BTBD6 CCDC91 SLC51A AMH BCKDHA SPCS1 FEZ1 SLC39A12 HUS1B CCDC12 LILRA2 PKD2L2 SLC67A2 KRABD4 PRDM2 H4C2 CCPG1 MESP1 CDHR5 HOXA1 SLC15A2 PNMA8B YIPF7 OBSL1 ATRNL1 ARF3 SRY PVR OTOF TRIM9 CAST RAPGEF2 SIT1 ROR2 NFASC ZNF695 ASTL AP3D1 HCAR3 EBF2 OR1A1 ZNF208 HNMT TSPAN17 TMEM248 ZNF471 AKAP14 RBM23 MRPL23 LRRC2

Column: pone.0138726.s006.xlsx-random_modules-rand_366
Genes (72): TTC29 TMEM171 AAGAB OSBPL2 DNAAF5 UPP2 RALGPS2 ELF2 RPAIN TCHHL1 CAT FOXH1 TCF19 IER5 ZNF485 VN1R1 CNOT3 RTL8A PLCD3 CLTC DIS3 TUG1 GPR107 LTA EPHB2 NARF KRT37 PDHB NIPAL3 C21orf91 VCY AMER2 SPATA20 FKBP2 C1orf146 DHH ZNF398 FAM156A TUBB SPATA31D4 PPP1R37 VMP1 ZC3H12C SNTG2 DCAF4L1 OR5AS1 KISS1R RNF157 GIMAP8 CHD5 OR12D1 IVD WIPF1 RAB15 CAPN9 TGDS SPMAP2 ACSL5 TMPRSS11B MON2 SHISA4 CDH9 CCT8 RMND5A KRTAP4-3 OR4F16 KCNT1 CNKSR3 METTL18 NFE2L2 SLC6A15 CAMK2B
